Gene lists read by software from the paper's tables and supplementary files (Rummagene). Names were converted to human gene symbols, whatever the organism studied; row order is not kept.

Genes (1686): ABCA4 ABCA5 ABCF1 ABCG5 ABHD10 ABHD13 ABITRAM ACADM ACADSB ACMSD ACOT2 ACP6 ACSM2B ACTL6B ACTR3 ADAD2 ADAM20 ADAMTS13 ADAMTS14 ADAMTS17 ADAMTS4 ADAMTSL4 ADAT3 ADGRB1 ADGRF4 ADGRG4 ADM ADORA1 ADRB1 AFF2 AFF4 AFG1L AFG3L2 AGBL3 AGFG2 AGK AGMAT AGO1 AGO3 AGO4 AHCY AHCYL2 AHI1 AIFM3 AIG1 AK9 AKAP9 AKR1B1 AKR1C1 AKR1C2 AKR1E2 AKTIP ALCAM ALDH3B2 ALG14 ALG3 ALKBH2 ALOXE3 ALPI ALS2 AMN1 AMY2B ANAPC10 ANKFN1 ANKLE1 ANKMY2 ANKRA2 ANKRD12 ANKRD13A ANKRD13C ANKRD2 ANKRD50 ANKRD9 ANKS6 ANP32A AP1G1 AP4S1 APAF1 APC API5 APOB APOOL APPBP2 ARB2A ARFGAP1 ARFGEF3 ARFIP1 ARGLU1 ARHGAP12 ARHGAP21 ARHGAP28 ARHGEF16 ARHGEF19 ARID4A ARID4B ARID5A ARIH1 ARL13B ARL6IP1 ARMC1 ARMC2 ARMC8 ARMCX3 ARPC1A ARPP21 ARRB1 ARRDC3 ASCC1 ASCC3 ASCL1 ASF1A ASH2L ASPNAT ASS1 ATF2 ATF7 ATG101 ATG14 ATG4A ATG4C ATOH8 ATP2C2 ATP5ME ATP6V1B1 ATP6V1B2 ATP6V1C1 ATRNL1 ATXN1 ATXN7L1 AURKAIP1 AUTS2 AVL9 AWAT2 AZU1 B3GALNT2 BAG3 BARHL2 BAZ2B BBS2 BBS7 BBS9 BCAN BCAS3 BCLAF1 BCLAF3 BEGAIN BET1 BEX2 BLTP1 BMPR1A BMPR1B BMPR2 BNIP3L BPGM BPIFB2 BPTF BRAF BRDT BRINP3 BRWD1 BTAF1 BTBD10 BTBD9 BTF3L4 BTN2A1 BTRC C19orf25 C19orf53 C1GALT1 C1QTNF8 C1orf35 C20orf204 C22orf39 C4BPA C5orf15 C5orf24 C6orf62 CAB39L CACNA1F CACNB1 CACNG6 CADM3 CALCB CALCOCO1 CALM2 CALR CANX CAPN11 CAPN15 CAPS2 CAPSL CARF CASD1 CASK CASP2 CASP8AP2 CATSPERZ CBLB CBLL1 CBR4 CCDC112 CCDC126 CCDC137 CCDC146 CCDC169 CCDC186 CCDC27 CCDC68 CCDC70 CCDC78 CCDC85B CCDC88A CCDC9 CCDC9B CCNC CCNG2 CCNP CCNT2 CCSER2 CCT6B CD200 CD47 CD70 CDADC1 CDC23 CDC37 CDC42BPG CDH6 CDH8 CDIN1 CDK13 CDKAL1 CDKL5 CENPC CEP162 CEP170 CEP290 CEP57L1 CEP70 CEP85L CEP97 CEPT1 CERKL CERS6 CES1 CES3 CETN3 CFAP100 CFAP184 CFAP70 CFL2 CGGBP1 CGRRF1 CHCHD7 CHD9 CHDH CHIC2 CHMP1B CHP2 CHRD CHRNB1 CHST8 CIAO2B CIDEA CILK1 CKM CLCF1 CLCN3 CLCN4 CLCNKA CLDN10 CLEC4E CLGN CLHC1 CLK4 CLOCK CLPSL2 CLSTN2 CLVS1 CMC1 CMC4 CMPK2 CNEP1R1 CNFN CNOT1 CNOT2 CNOT4 CNOT6 CNOT9 CNPY4 CNTN6 COG6 COL24A1 COL4A6 COL6A2 COL6A5 COL9A3 COPZ1 COX11 COX20 COX6A2 CPE CPEB3 CPEB4 CPLANE1 CPLX4 CPNE2 CPT1C CRABP2 CRB1 CREB1 CREBL2 CREBRF CROCC CROT CRYZL1 CSNK1A1 CSRNP3 CSRP2 CTDSPL2 CTU1 CTXN1 CUBN CUL1 CUX1 CWC27 CXCR2 CXXC5 CYB5B CYB5R4 CYFIP2 CYLD CYP26C1 CYP27B1 CYP2S1 CYP2W1 CYTL1 D2HGDH DAXX DCC DCLK2 DCLRE1A DCP2 DCUN1D1 DCUN1D4 DDC DDHD2 DDX11 DDX21 DDX39B DDX43 DDX5 DDX52 DENND1B DENND4A DHRS12 DHX29 DHX35 DHX38 DIP2B DKC1 DLC1 DLD DLL3 DLX6 DMTF1 DMXL1 DMXL2 DNAI2 DNAI4 DNAJC13 DNAJC8 DNLZ DNMT3B DOCK4 DOCK7 DOP1A DPH2 DPH5 DPM3 DPP7 DRC7 DRD4 DROSHA DST DTWD1 DUS3L DUS4L DUSP11 DUSP18 DUSP19 DUSP2 DVL1 DYNC1I2 DYNC2I2 DYNC2LI1 DYRK3 DZIP3 EBNA1BP2 ECEL1 ECI1 EEA1 EFCAB5 EFCAB7 EGR4 EHBP1 EIF2B3 EIF3G EIF4E EIF4G2 ELAPOR2 ELF2 ELMOD2 ELMOD3 ELOF1 ELOVL3 ELOVL4 EMG1 EMILIN1 EMSY EMX1 EN1 ENDOU ENO3 ENTPD8 ENTR1 EPB41 EPB41L4A EPC1 EPC2 EPG5 EPS15L1 EPS8L3 ERGIC2 ESCO1 ESPN ESPNL ESRP2 ESRRA ETAA1 ETFBKMT ETFRF1 ETNK1 ETV3L EXO5 EXOC1 EXOC3L1 EXOC4 EXOC6 EXOSC4 EXOSC5 EYA3 EZH1 F12 F2 FAAP20 FAH FAM131B FAM135A FAM171B FAM174C FAM204A FAM217A FAM217B FAM3C FAM43B FAM47A FAM50A FAM76A FARS2 FARSA FARSB FASTKD1 FASTKD2 FASTKD3 FAXC FBXL19 FBXL20 FBXL3 FBXL4 FBXO11 FBXO17 FBXO3 FBXO46 FBXO9 FCHO2 FCN2 FEN1 FER FERD3L FERRY3 FGB FGF13 FGF18 FGF23 FGFR3 FHIP2A FIG4 FIGNL1 FIP1L1 FKBP4 FLACC1 FLCN FNBP1L FNDC3A FNTA FOCAD FOXA3 FOXD2 FOXJ1 FOXJ3 FOXN3 FOXP1 FOXQ1 FOXR2 FPGT FRMD3 FRMD5 FRMPD2 FSTL5 FTSJ3 FZD3 GABPB1 GABRE GADD45GIP1 GAL GALK2 GALNT11 GAP43 GARRE1 GATA4 GCAT GDF15 GDPD1 GDPD5 GFM2 GFRA3 GGA3 GGNBP2 GGT6 GIN1 GIPR GJA8 GLB1L2 GLI4 GLP1R GLS GLT6D1 GLYCTK GMDS GMPR GNAI1 GNG2 GOPC GOSR1 GPALPP1 GPATCH1 GPATCH4 GPATCH8 GPBP1L1 GPD2 GPR150 GPR25 GPR26 GPR3 GPR50 GPR62 GPR85 GPSM1 GRIA2 GRIA3 GRIN3A GRK3 GSC GSK3B GSTA4 GTF2E1 GTF2F1 GTF2I GTPBP10 GTPBP8 GXYLT1 H2AJ H2AZ2 H3-3B H4C6 HACE1 HAGHL HAPLN4 HAPSTR1 HBS1L HCFC2 HCN1 HDGFL2 HDX HEATR3 HEBP2 HECTD2 HECW1 HELZ HEMK2 HERC1 HERC3 HERPUD2 HES2 HES6 HES7 HEXA HGH1 HIF3A HINT3 HIPK1 HIVEP2 HMGCS2 HMGN3 HNRNPH1 HOMER2 HOMEZ HOOK2 HOXC4 HOXC6 HP1BP3 HPD HRH3 HS3ST5 HSD17B6 HSF2 HSF4 HSPBP1 HSPD1 HYAL1 HYAL3 HYCC2 ICA1L ICE2 IDUA IER5 IFI27 IFNA7 IFRD1 IFRD2 IFT56 IGFBP1 IL27 IL31RA IL36RN IMP4 INAVA ING3 INIP INPP5B INPP5F INSM1 INTS11 INTS2 INTS4 INTS8 IPO11 IPO4 IRAK1 IRF6 IRS1 ISL2 ITFG1 ITGA8 ITGB6 ITIH1 JAKMIP2 JHY JPH4 KALRN KANSL1 KANSL1L KARS1 KAT2B KAT6B KAT7 KATNAL1 KCNG2 KCNG3 KCNIP3 KCNJ16 KCNJ3 KCNK3 KCP KCTD1 KCTD8 KDM4A KDM4C KDM5B KIAA1328 KIAA1586 KIF1B KIF3A KIF7 KIFAP3 KIFBP KISS1 KLC3 KLF1 KLF12 KLF7 KLHDC10 KLHL1 KLHL11 KLHL24 KLHL31 KLHL9 KLK10 KMT2E KMT5B KPNA3 KPNA5 KRABD5 KRI1 KRIT1 KRT6B KRT78 KRT84 KRTAP19-2 KRTAP6-2 KRTCAP3 LAD1 LAG3 LAMA5 LASP1 LATS1 LBH LCE3B LCOR LDHC LDHD LEMD3 LETM1 LGR5 LHFPL4 LHX3 LHX8 LIME1 LINS1 LMAN2L LMBR1 LMNB2 LNPK LONP1 LOXL2 LPCAT2 LRCH3 LRIG2 LRRC28 LRRC37B LRRC40 LRRN4 LRRTM4 LSM4 LSM6 LSM7 LSM8 LSMEM1 LTBP3 LY6E LY75 LYSMD3 MAB21L4 MACF1 MACROD1 MAGI1 MANF MAP2 MAP2K2 MAP2K4 MAP3K3 MAP4K3 MAP4K5 MAPK1 MAPK10 MAPK12 MAPK8 MAPK9 MAPRE2 MAPT MARCKS MARVELD1 MATK MATN4 MATR3 MB MBD5 MBIP MBTD1 MCRIP2 MEAF6 MED1 MED13 MED13L MED23 MED4 MED7 MEST METTL1 METTL4 MEX3C MFF MFSD1 MFSD8 MIB2 MIER1 MIER3 MIGA1 MINDY1 MINDY2 MINDY3 MIXL1 MKLN1 MLH3 MLPH MMADHC MMP7 MMUT MOGAT2 MON2 MOSPD2 MOV10 MPG MPLKIP MPST MRGPRD MROH8 MRPL12 MRPL17 MRPL45 MRPL52 MRPS14 MRPS24 MRPS26 MRS2 MSL2 MST1 MSX1 MTBP MTFP1 MTMR12 MTMR3 MTMR4 MTNAP1 MTSS1 MTTP MTURN MYBBP1A MYDGF MYO18B MYO3B MYO9A MYOD1 MYOZ3 MYRF MYRIP MYSM1 N4BP2L2 N4BP3 NAP1L3 NAPG NAPRT NARF NBAS NBEA NBL1 NBR1 NCALD NCK1 NCKAP1 NCLN NCOA4 NDFIP1 NDUFA5 NDUFC2 NDUFS1 NECTIN4 NEK1 NENF NEU4 NEUROG2 NF1 NFKBIL1 NFYC NHLRC2 NIPAL1 NIPSNAP2 NIPSNAP3B NKX3-2 NKX6-3 NMD3 NME4 NMNAT1 NOA1 NOL11 NOP16 NOP2 NPEPPS NPR1 NPTXR NRCAM NREP NRF1 NSD1 NSD3 NSF NSL1 NSMCE2 NSUN3 NT5C2 NT5C3A NT5DC3 NTHL1 NUAK1 NUDC NUDT12 NUDT2 NUDT3 NUP42 NUP43 NUP54 NUTM1 NXPE3 NXPH1 OBI1 OCM2 OGA OGDH OPLAH OPRD1 OR10H1 OR10Q1 OR10T2 OR2T5 OR51D1 ORC2 ORC3 ORC4 ORC5 OSBPL3 OSBPL9 OTUD6A OXCT2 P2RX3 P3H3 PADI3 PAK1 PALB2 PAPOLG PAQR9 PC PCCA PCDH15 PCDH17 PCDH20 PCDHB5 PCED1A PCLO PCMT1 PCNP PCOLCE2 PCSK4 PCSK7 PDCD11 PDCD5 PDE4A PDF PDIK1L PDK2 PDLIM5 PDS5B PDSS2 PECR PEG3 PERP PEX1 PEX11B PEX13 PEX19 PEX3 PFDN2 PGAM5 PGAP1 PGBDF PGM2L1 PHC3 PHF20L1 PHF21B PHF3 PHGDH PHIP PHKB PIAS1 PIERCE1 PIF1 PIGK PIGL PIP4K2B PIP4P2 PIP5K1A PITPNM3 PITX1 PJA2 PKN2 PKN3 PLA2G4E PLA2R1 PLAAT1 PLCD3 PLCL1 PLCL2 PLEKHG4B PLS1 PMS1 PNMA3 PNPLA8 POC5 POF1B POGZ POLB POLD3 POLK POLR3D POPDC2 POT1 PPEF1 PPIL4 PPIP5K2 PPM1D PPP1R10 PPP1R12A PPP1R16A PPP1R17 PPP1R21 PPP2CA PPP2R5D PPP3CB PPP3CC PPP4R1 PPP4R2 PPWD1 PRDM8 PREPL PRICKLE1 PRIMPOL PRKAB2 PRKAG2 PRKAR1A PRKCG PRKCSH PRODH2 PROK2 PROM2 PROZ PRPF39 PRPF4 PRPSAP1 PRR4 PRSS16 PRSS33 PRTN3 PSMA2 PSMB2 PSMC2 PSMD13 PSMD5 PTBP2 PTBP3 PTCD3 PTER PTK6 PTP4A1 PTP4A2 PTPN12 PTPRH PTTG2 PUM1 PUS7L PWP2 QKI QSOX2 RAB10 RAB18 RAB27B RAB2A RAB3B RAB5B RAB6A RABEP2 RABGEF1 RABL6 RAD17 RALGAPA1 RANBP9 RANGAP1 RAPGEF2 RAPH1 RAPSN RASA1 RBAK RBBP4 RBBP8NL RBCK1 RBFOX2 RBM45 RBM48 RBMXL3 RBPMS2 RCBTB2 RCHY1 RCOR3 RDH8 REEP6 REG3A RELCH RELL2 RETREG1 RETREG3 REV1 REV3L RHOBTB2 RHOT1 RHOT2 RHOV RHPN1 RICTOR RIF1 RIMOC1 RIMS1 RIN1 RIOK2 RIPPLY3 RIT1 RLF RMI1 RMND5A RND3 RNF111 RNF138 RNF14 RNF141 RNF146 RNF170 RNF182 RNF19A RNF38 RNF8 RNFT1 RNGTT ROR2 RORA RPAP2 RPAP3 RPP30 RPRD2 RPS6KA4 RPS6KA5 RPS6KB1 RRP1 RRP12 RRP9 RSAD2 RSBN1L RSPO1 RSRC1 RTTN RUFY1 RUFY2 RUFY3 RUFY4 RUVBL1 RXFP3 RXFP4 S100PBP SAA1 SAC3D1 SACK1A SACK1F SACK1H SAMTOR SAPCD2 SART1 SAXO6 SCAI SCAMP1 SCMH1 SCML4 SCN1A SCN2A SCN3A SCN9A SCNN1B SCOC SCPEP1 SCRG1 SCRIB SCRN3 SCT SDC3 SDK1 SEC22A SEC22B SEC63 SECISBP2L SELENOH SELENOV SEMA3F SEMA6A SEMA6B SEMA7A SENP2 SENP7 SESN1 SESTD1 SETDB2 SF3B1 SF3B2 SGCE SGIP1 SH3RF1 SHFL SHOC2 SHPRH SIAH1 SKA2 SKIC3 SKP1 SLC10A7 SLC12A1 SLC12A3 SLC12A8 SLC13A2 SLC17A9 SLC1A5 SLC1A6 SLC22A25 SLC23A3 SLC25A22 SLC25A36 SLC25A40 SLC25A43 SLC25A48 SLC26A6 SLC27A5 SLC2A2 SLC30A4 SLC33A1 SLC35A2 SLC35A5 SLC35B1 SLC35B3 SLC35D1 SLC35D4 SLC35F5 SLC38A2 SLC38A5 SLC38A6 SLC38A9 SLC39A4 SLC39A5 SLC41A2 SLC43A1 SLC4A2 SLC51A SLC52A1 SLC52A2 SLC5A10 SLC6A11 SLC75A1 SLC7A1 SLC7A2 SLCO4A1 SLF2 SLIT2 SLX9 SMAD2 SMAD5 SMARCAD1 SMARCAL1 SMARCC2 SMARCE1 SMO SMOX SMURF1 SMURF2 SNAPC4 SNORC SNRNP27 SNRPD2 SNX10 SNX13 SNX4 SOAT2 SORBS2 SORCS1 SOS2 SOX1 SOX7 SP4 SP8 SPAG16 SPAG9 SPAST SPATA31D1 SPATA7 SPDYA SPECC1L SPIN1 SPINDOC SPINT1 SPOPL SPOUT1 SPR SPRTN SPRYD7 SPSB4 SRCIN1 SREK1IP1 SRPK2 SRPK3 SRR SRSF10 SRSF11 SSBP2 SSR1 SSRP1 SSTR3 ST3GAL3 ST7 ST8SIA4 STAG1 STAM STAM2 STAMBPL1 STARD3NL STK33 STK38 STK39 STMN1 STRA6 STRA8 STX12 STXBP4 STYX SUGT1 SULT1A1 SVBP SWT1 SYT11 TADA2A TAF11 TAFA5 TAOK1 TAS2R8 TAX1BP1 TBC1D31 TBC1D32 TBC1D3B TBL1XR1 TBR1 TBX4 TBXA2R TCAF1 TCAIM TCF12 TCF15 TCOF1 TCP10L TCP11L2 TCTA TCTN1 TDP2 TDRD3 TEAD3 TEAD4 TEFM TELO2 TERF1 TET1 TEX13A TEX261 TFAP2B TFAP2E TFEC THAP2 THAP5 THAP6 THOP1 TIA1 TICAM1 TICAM2 TIMM13 TIMM21 TJP3 TLK2 TLL2 TLX2 TM4SF4 TM4SF5 TMA7 TMCC1 TMED1 TMEM106B TMEM107 TMEM116 TMEM158 TMEM168 TMEM196 TMEM39A TMEM45B TMEM50A TMEM61 TMEM68 TMEM69 TMSB4X TMTC3 TMX3 TNFRSF12A TNIP2 TNKS2 TNNT2 TNPO3 TNRC6C TOM1L2 TOMM5 TOMM7 TPST1 TRA2A TRAK2 TRAPPC13 TRAPPC3 TRAPPC8 TRARG1 TRHR TRIL TRIM11 TRIM2 TRIM23 TRIM24 TRIM36 TRIM54 TRIM55 TRIM58 TRIP4 TRIP6 TRIT1 TRMO TRMT112 TRMT6 TRNAU1AP TRPC1 TRPC5 TRPM4 TSKS TSN TSNARE1 TSPAN13 TSPAN7 TSPYL1 TTC21B TTC23 TTC33 TTC5 TTC9B TTLL12 TTLL7 TUBB3 TUBD1 TUBE1 TUBGCP5 TUT4 TWIST1 TWSG1 TXNDC8 TYW1 UBA3 UBE2D4 UBE2G2 UBE2H UBE2J1 UBE2M UBE3A UBE3C UBE4B UBR1 UBR2 UBR3 UBXN4 UCHL5 UCMA UCN UCP1 UEVLD UFM1 UFSP2 UGT2B10 UGT2B11 UGT2B15 ULK2 UNC5D UPK3B UQCC3 URB2 UROC1 USH1C USP14 USP2 USP24 USP33 USP37 USP40 USP45 USP47 USPL1 UTS2B UVRAG VAMP4 VAPA VARS1 VAV1 VEZF1 VEZT VGF VIL1 VKORC1L1 VN1R5 VPS13C VPS16 VPS35 VPS37A VPS41 VPS50 VSNL1 VSTM2A VWA2 WASL WDFY2 WDFY3 WDR33 WDR44 WDR46 WDR47 WDR7 WDR74 WDR90 WDR91 WDR93 WHRN WNT6 WNT9B WSB1 WTAP WWC1 XPNPEP2 XPO4 XPO7 YAF2 YJEFN3 YPEL1 YTHDC2 YTHDF3 ZBBX ZBED8 ZBTB14 ZBTB20 ZBTB40 ZBTB8A ZC2HC1A ZC3H11A ZC3H6 ZCCHC17 ZDHHC17 ZDHHC20 ZDHHC23 ZDHHC6 ZFP2 ZFP69B ZFP90 ZFR ZFYVE16 ZFYVE26 ZG16 ZGPAT ZHX2 ZIC2 ZIC4 ZKSCAN1 ZKSCAN3 ZMYM1 ZMYM2 ZMYM4 ZMYM5 ZMYM6 ZMYND10 ZNF100 ZNF107 ZNF117 ZNF12 ZNF138 ZNF14 ZNF148 ZNF175 ZNF184 ZNF207 ZNF211 ZNF248 ZNF250 ZNF254 ZNF273 ZNF277 ZNF280B ZNF280D ZNF287 ZNF304 ZNF318 ZNF322 ZNF345 ZNF350 ZNF354A ZNF354B ZNF354C ZNF362 ZNF382 ZNF385B ZNF394 ZNF397 ZNF398 ZNF407 ZNF43 ZNF430 ZNF431 ZNF436 ZNF438 ZNF449 ZNF451 ZNF483 ZNF493 ZNF513 ZNF521 ZNF540 ZNF564 ZNF571 ZNF579 ZNF583 ZNF598 ZNF614 ZNF624 ZNF627 ZNF641 ZNF644 ZNF652 ZNF654 ZNF655 ZNF677 ZNF680 ZNF696 ZNF703 ZNF709 ZNF713 ZNF75D ZNF76 ZNF786 ZNF789 ZNF79 ZNF793 ZNF800 ZNF804A ZNF813 ZNF821 ZNF827 ZNF85 ZNF91 ZNF92 ZNHIT3 ZP4 ZPR1 ZRANB1 ZRANB2 ZSCAN16 ZSCAN2 ZSCAN26 ZSCAN30 ZSCAN9 ZYG11A ZZZ3
Column: 12672_2024_1318_MOESM1_ESM.xlsx-S1-Genes

Paper: PMC11410741
